Paper: PMC7720039 (part 5 of 5)
Source: Rummagene, which extracts columns of genes from supplementary tables. Genes are given as human symbols even where the study used another organism, and not in the table's order.

Column: 13045_2020_1013_MOESM4_ESM.xlsx-Tumor_Normal_Overlap-Protein_Group
Caption: Our data demonstrated that 3267 and 2**4**  Additional file 4: Table S3. Housekeeping proteins identified from tumor and normal samples related to Fig. 2 and Figure S2
Genes (2335): PRKAR2B, DDB1, PGM3, WARS1, ACTN2, PRKAR1A, PARVA, DNAJB11, COX5B, DDX3X, PECAM1, RPGRIP1L, ARSA, PSMD8, G3BP1, PPFIA3, PHF5A, CD33, ACAD8, SERPINB6, USP15, UBQLN4, TMT1A, ARFGEF1, CA2, IPO5, CAPZB, STXBP3, TRIM4, TXNL1, VAMP2, BRSK2, RPL21, DDX5, CEP112, RPL23A, SRSF4, RMDN3, NFKB1, PDIA6, LRRC59, CAMK2D, HINT1, RBMX, TPM4, GRB2, RAB18, MYDGF, ELN, EIF4H, RANBP3, RCN1, CA1, GNA13, MCM3, NDRG1, PRDX4, LMAN1, FBN2, STMN1, ATL3, ETFA, CORO1A, SYNM, KIF2A, RAB8A, BPNT1, SEC31A, ETF1, COASY, FN1, HNRNPA3, PIK3C2A, ATP2A2, ESYT2, H1-10, ADD3, RBM8A, HNRNPA0, PURB, MPDZ, HSDL2, ABHD10, DPYSL3, LTBP1, USP6NL, FTH1, PAK1, NOP56, PGM5, BCAM, MVP, UBE2K, SMG1, GLOD4, NDUFAB1, MYO1D, APOA1, TSPO, ERN1, EHD2, ADSL, NUP214, PRKRA, SF3A1, TCEA1, HACL2, PREB, CCT4, DCN, RPS4Y1, VAMP3, EEF2, GIMAP4, TSLIG3B, TRAP1, GSN, MYL9, SFXN1, HMGB3, HNRNPD, NACAD, PSMB2, ACSF2, L1TD1, RPL18A, SLC25A4, CTSH, DSTN, CBX3, PEF1, HECTD3, EIF5A, CARHSP1, ALDH2, UCHL3, SF3B5, ATP5F1D, AKR7A3, MPO, CCDC171, AKR1C3, RPLP0, TXNDC5, SNRPE, HSD17B12, CLPTM1, NAPG, CLTCL1, SUN1, SERPINH1, MECP2, ITGAX, SCRIB, RHOG, HLA-C, FPGT, PFKL, RPS3A, CDS2, LSM6, NDUFA2, STT3A, COL6A3, TNPO1, ETFB, QKI, CNDP2, FAU, FSCN1, ACSL6, FYCO1, RUVBL2, PCOLCE, PFKM, HADH, UBE2N, RAP2A, EFTUD2, SND1, JPT2, B2M, DYNC1LI1, MYPN, MFAP2, PHB2, LHPP, AIMP1, CST3, IPO7, GRN, PITPNA, SCARB2, SELENOF, PNPT1, PYM1, EIF3E, IARS1, MCCC2, BOLA2, CRK, AGL, EIF4G1, RPS11, PSME2, PYGL, DIAPH1, UQCRC1, S100A6, SOD1, THYN1, TIMM13, KRT1, ATP2B4, KRT14, FN3KRP, SH3GLB1, DDX39B, APOA2, ABRACL, TYMP, VDAC1, EPRS1, SMC1A, ITIH2, DYNLL1, HAGH, PGRMC1, CORO1C, LAP3, EMC1, SRP54, PPP2CA, KLC1, LNPEP, SAMM50, PRKAA1, ACTR2, PLG, APOOL, ADSS2, METAP2, HDGF, CTSL, SNRPB, MAP1S, PARK7, RPS17, MCAM, OTUB1, BLTP1, MAP1A, CCDC136, TST, PRKDC, ADK, POTEI, COQ9, H1-5, TMX1, PON1, PDCD6, FUBP3, AZGP1, MTCH1, TBCA, ZC3HAV1, ZPR1, CYB5R3, HMGCL, KRT4, ITPR2, NCAPD2, TNC, PHB1, ATP5PB, RFTN1, RANGAP1, STX12, MYL12B, MAPK1, PFN1, KRT18, GSTM2, CAMK2B, CRYZ, ALDH1A3, CNPY2, GGT5, GMFB, ATOX1, RNF40, TAGLN3, RHOC, NEXN, GUCY1A2, BAG6, TKT, COPB1, FLNC, PTBP1, GCLC, GAA, HSPG2, HNRNPAB, EDF1, CZIB, EFEMP1, LASP1, PDCD10, VAPB, ECHS1, HSPD1, PACSIN2, PLPBP, WASF2, FARSA, PDLIM5, RBP4, CAB39, CMBL, PDXK, COPG2, NRP1, AGT, SYNE1, IGLL5, SORBS3, LAMTOR1, KPNA6, UBAP2L, CCT3, ARHGEF12, ITGA6, EPB41, IQGAP1, GPD2, SKP1, DYNC1H1, PPIB, DDI2, GNAI1, TUBA1C, NIPSNAP1, MAPK14, PDCD5, RPL18, XPO7, EML4, APEX1, MDH1, HSPB6, NDUFB10, MCTS1, FGA, LMCD1, RPL3, CLEC3B, TAX1BP3, PSMB9, CUL2, FBH1, GYS1, RPE, HEBP1, TTR, PPIE, SENP8, HNRNPM, CAT, SLC25A1, VTN, MOV10, GLG1, COPS2, NUDT5, CTR9, EIF4B, PSMD2, PDCD4, SKIC3, CNN1, CD55, SFXN3, CCDC93, AOC3, NIF3L1, NUP62, FCSK, APOH, DARS2, ALCAM, PSMA4, SURF4, RNF13, HAPLN1, ASMTL, VPS36, YWHAE, PRPF6, CLINT1, ANXA5, TKFC, SRSF2, EIF2A, STAT3, BLMH, ACTR3B, ISOC1, C3, HEXB, DCPS, RACK1, BLTP3A, NUMBL, SPAG9, TTC21A, GLRX3, FUBP1, PYGB, CDH13, SF1, EIF2B3, PURA, APOD, EEF1A1, SPTA1, LDHA, NHERF2, RSU1, PRDX1, RTRAF, EHHADH, SH3BGRL, ALDH1L1, POTEJ, CTSC, GUK1, NTPCR, MTX2, TJP2, ACADS, LXN, MPRIP, PRPF31, PDXDC1, MYO18A, SEC23IP, HBD, SNX6, SPTB, ADH1C, LSM4, UNC45A, SERPINA1, PPM1B, VCL, FKBP3, HSPA4, ARF3, PPP1R12A, GSPT2, MSN, IDH3A, MESD, FHOD1, PMPCB, DDX18, KRT19, RBBP9, MAT2B, GDPD5, CALM1, FIS1, TXNL4A, SLIRP, PSMA2, VPS35, CFD, RPS2, UBQLN2, WDR77, ERGIC1, KLC4, IARS2, S100A4, ADD2, TSN, CNOT3, CUL1, DDAH2, RPS27A, FARSB, MMP2, CPSF6, RAB8B, NDUFB4, METTL13, CRIP2, ARFGEF2, VPS26A, TINAGL1, TALDO1, ALAD, IVD, PSMD10, VPS13C, TXNDC17, NMT1, UBA7, PPIA, PGD, PXN, ASPN, DAG1, ERLIN2, SRRT, NCKAP1, ENO2, TFG, CYB5R1, CUL3, HGS, HMBS, CAPNS1, SSR1, PPIL1, CBR3, TSNAX, CPT2, COMMD6, ELOB, CAST, ANXA2, VPS26B, RBP1, ERBIN, TRIP6, COPS8, PCMT1, PLS3, ORM1, ACTN4, COPZ1, BIN1, EHD1, PRKAG1, SYNE2, TXNRD2, RPL15, DHX9, DBI, HSPA1L, RUVBL1, UBQLN1, NDUFA13, LRRFIP1, LCP1, SAR1B, CRYAB, RPS21, ACO2, SCG3, VPS4B, ALDH4A1, CHMP4B, DCTN5, ARHGAP17, SLC39A10, COMMD3, PSMD4, CHAMP1, SEC23B, FUS, VWF, HP1BP3, HEATR5B, C6, RNPS1, GALK1, COPS3, GSTM5, RAI14, MAOB, PPP6C, PPA1, ZC3H15, SNCA, YBX1, TES, BSN, ACADM, PA2G4, PPP5C, DLST, H2AZ1, NUP93, RAB10, DERL1, MARCKS, ANXA6, RPL13A, PTGES2, NCLN, ATP6V1H, ITGB1, PTPN11, CFHR1, BROX, GGCT, GC, ATMIN, RPS15A, ARPC5, RAB2A, CPNE5, RETSAT, RAB3GAP1, MAP2K2, MACROH2A1, LAMA2, RPS20, LSM8, HDLBP, RAB9B, TNS1, LYZ, GLO1, SERPINA3, F11R, NACA, PGM2, RPLP1, CAPN2, LETM1, PTGR1, CLTC, NAPRT, CAPN1, NDUFA12, PNPO, PHGDH, PRDX3, HSPE1, TAGLN2, SUCLG1, PDLIM3, RPL30, GTF2I, PSMA6, PRRC1, KMT2D, ATP5F1C, NAP1L4, NPNT, CAP1, DNPH1, YWHAH, ENDOD1, HMMR, C8A, RYR2, SMAD2, PSME1, MGST2, TUBB, CTSG, KNG1, TUBB2A, ACO1, ECM1, NUDT21, USO1, ACAA1, EZR, RAP1B, FILIP1, ASS1, SERPING1, RELA, PSMA7, MPC2, C1QB, CACNA2D1, SIGLEC16, DLG1, EPB41L3, SLC4A1, TCP1, SERPINC1, MGST3, DNM3, RNF213, HACD3, GANAB, RPA2, ALDOA, NIBAN2, EIF6, HNRNPUL2, SUCLG2, AARS1, DBNL, TRAPPC3, SORD, RAB14, PMM2, GAPDH, C5, AMACR, AK3, AK2, CCAR1, VWA5A, DHRS7, HADHA, SAFB2, CCDC88C, HSBP1, ACACB, CPN2, LIMS2, ARFIP1, EEF1G, CSNK2B, SLC6A2, PMVK, RBPMS, SCFD1, TXNDC12, SNRNP200, LAMB1, HSPB1, TMED4, ATP2B3, HSP90B1, TUBB3, HSPA8, MAGED2, H1-4, LYPLA2, PTGIS, TBC1D15, PRKACA, UQCRFS1, LSM7, MIF, MYCBP2, DARS1, SORBS1, RPS26, ANK3, NDUFB9, GTF3C1, STX7, YWHAG, SAMD4B, STIM1, PUF60, HERC4, ACACA, EIF2B4, CNN2, NAGLU, RAD18, RPN1, ACAD9, DLD, NDUFAF3, API5, ELOC, MKI67, EIF2S2, EIF3B, LUZP1, ABCF1, H6PD, FKBP4, PPME1, RCC2, PPP3R1, SELENBP1, SNX1, PCYOX1, ST13, SERPINA6, RPS8, CP, CYB5B, EEF1B2, HPCAL1, S100A8, APOC3, ARF5, ATG7, RALA, RUFY1, COPS6, HK1, COPS4, HSPA4L, TMX4, DNAJA1, CD9, UBE2L3, KANK2, ICAM1, WDR5, UBA3, PGLS, PDIA5, PSMB10, PLCG2, ACTL6A, MYO15B, PLXND1, PABPN1, NOMO2, LYPLA1, LMAN2, HDAC2, DAB2, MFN2, MRC1, HLA-DRB1, FDPS, PPP2CB, NID1, CD2AP, C2, GBP1, DBT, AP2B1, ALDH1B1, GSTP1, YWHAZ, IFI16, IMPDH2, ATP6V0D1, ADD1, STOM, PIN1, RIC8A, SEPHS1, PLAA, DDX17, DPP3, TIMM8A, ARL8B, RBM3, ECPAS, ITIH4, NNMT, ATP1A1, ECI1, CHMP2B, PSMD5, RPA1, PCYT1A, CHP1, TMED9, GNAI2, LAMA5, TUBG1, CCT8, WASHC4, PGLYRP2, TMED1, KRT86, CCT7, AFDN, KARS1, SNRNP70, HSP90AB1, AASS, ABTB3, HNRNPA1, TNPO2, FKBP2, SOD3, RPL6, LUM, YES1, UQCRC2, SPTBN1, PSMB1, RPS3, GNB1, CFI, PNP, LRPAP1, ATP6V1F, RAB7A, NEDD8, ATP5F1A, C4A, NANS, DAZAP1, CAVIN1, HSPH1, PLCD1, LANCL2, COL4A2, FLNB, PRKAR2A, FHL1, AP2A2, EIF4A1, HSPA2, RPL27, LIMS1, PKM, DPYSL2, RPL7A, CNBP, MICU2, PRXL2A, SLC25A5, PDLIM7, CAPZA1, ITGB2, GPRIN1, UTRN, HDGFL2, SMU1, PKLR, ARRB1, USP17L3, MRC2, SDHB, CD99, FBLIM1, RAB5A, PARP9, COX4I1, COX5A, RAD23A, NUDC, DCTN2, FECH, CSE1L, CFL1, DYNLL2, DHRS4, GLS, SERPINB8, EIF3I, SQOR, NUCKS1, PPP2R1A, ITIH1, CLIC4, ETHE1, DNAJC8, FARP1, AKR1A1, YWHAQ, CAV1, HIBADH, PAIP1, CANX, LGALS3, UCHL1, APEH, TPP1, NME1, PDHA1, CSTB, ACBD3, HMGB2, PKN2, ADH5, UBA1, EIF4A2, BAG3, ILF3, NPLOC4, HNRNPLL, ADPRS, FHL2, C4BPA, TTN, ARL8A, LARS1, PPP1R2, GATD1, ME2, PYCARD, UROD, TGFB1I1, VPS28, PSMB6, TUBA3C, ANP32B, BKGD, PDLIM1, PEA15, FER, TIA1, VCAN, LAMTOR5, AHCYL1, ERH, ACIN1, TBCB, LAMP2, CYB5A, SUPT16H, CD81, TLN1, SCCPDH, SUCLA2, CDV3, FAHD1, FASN, IAH1, MXRA7, ARHGAP1, APOC1, CALML3, ATAD3A, FAM114A1, HMOX2, LUC7L2, CLPB, RPRD1B, NAXD, TRIM25, SH3GL2, NSD1, FBLN2, STOML2, ZNF207, STAU1, MTHFD1, ARCN1, RPL17, ANXA4, SON, EPS15L1, TJP1, HSPA1A, HNRNPH3, ACTA1, U2SURP, WDR1, MT-CO2, CD163, ACY1, LSS, DDAH1, MOGS, LDHB, AKR1C1, NME2, C4B, HS1BP3, NCOA7, DDX1, CALD1, RAB6B, RPS24, TXNRD1, UBE2V1, TIPRL, EPS15, TM9SF3, COX7A2, DNAJA2, SRPRB, OLA1, CUTA, DLAT, VPS29, TOMM22, GATD3, CD59, RRBP1, EMD, UBE2I, RBM39, RABEP1, DPT, RPS6, GSPT1, CFH, AKAP12, COMMD5, CDC42BPB, SNX5, PSMD11, RAD50, RBBP4, FLNA, FGB, RALB, LEMD2, PSMC6, PDCD11, DYNC1I2, RHOA, PGRMC2, PSMD14, COMT, PRMT1, DNM2, CORO7, RAB11B, NAP1L1, UBA5, TBXAS1, PSIP1, LPP, SEC16A, NDUFV1, SRRM1, ZYX, C8B, RPL5, APPL1, DIRAS1, ANPEP, HBG1, PTMS, PRPS1, VASP, BTF3L4, AIDA, AP3B1, MAP1B, ACADVL, DCPH1, ATP5PF, GMPPA, BANF1, C1QC, FAT2, RBM25, KHSRP, REEP5, UGGT1, GLUD1, DIABLO, EHD3, CTNNA1, TRIOBP, TP53RK, ETFDH, GTPBP1, APOB, TGM4, DHX15, NHLRC2, MAGOH, PARN, RPS13, TOLLIP, RANBP1, CBR1, DNAJC13, PITRM1, DBN1, ALDH3A2, PRCP, HBB, ATIC, LTA4H, SRP9, NUP107, UBXN6, GFUS, LIN7A, SDHA, VIM, P4HB, ECH1, DES, RPL9, FN3K, MYO1E, HNRNPC, DDX19A, DSP, NDUFB11, NAPA, DDRGK1, GPI, MOB1B, NDUFS8, C7, FUCA1, COL14A1, PFDN4, ILF2, HINT2, CSRP2, RPS19, ADAR, CHMP3, NMT2, EIF3H, CLIC2, PC, KHDRBS1, HSD17B4, ANK2, CD44, EIF2S1, NDUFA8, COL3A1, PFDN6, C1S, NDUFS1, GDI2, COX6B1, MYH9, LIMA1, GNG12, SRP72, FNTA, S100A11, ATP6V1G1, MAPRE1, SPATA20, HIBCH, AMBP, MAPRE2, UBXN4, CLU, CRKL, NAGK, APOL2, HSPA5, RECQL, TPI1, DSG2, RPS25, GYG1, HNRNPR, LUC7L3, TPMT, EIF2B1, HP, CIRBP, NDUFA6, ITPR3, EFHD2, COA6, NUCLEOLIN, ANXA11, TGFBI, ALYREF, EEF1A2, CTTN, MYH7B, PITPNB, RABL3, A1BG, PALM2AKAP2, IGF2R, HSD17B11, SYNPO2, PDE4DIP, BCLAF1, NDUFA5, MGAT2, USP5, NAE1, ATP6V1B2, LRBA, G3BP2, RALY, AHSA1, UBR4, COL5A2, DCXR, COPG1, PCNA, DEFA1, SNRPD2, GBP2, S100A13, HSD17B10, CDC37, CYCS, DRG1, GABBR2, ITPA, GDI1, RTCA, CYFIP1, SECISBP2, KIF5B, PML, LSM2, SNX3, ATP6V1B1, LSM3, CFB, TAGLN, LCN2, ARPC2, TIMM44, RAD23B, ALDH16A1, PDLIM4, RDH11, RPS29, COLGALT1, PHPT1, ARHGEF7, HNRNPUL1, SDCBP, POTEF, AP1M1, CCDC6, ARL1, SF3B3, PTBP2, CAP2, NACA2, GORASP2, PLEKHA2, SACM1L, ADISSP, FBL, HNRNPA2B1, FMNL2, GNAI3, MYO1C, DDT, PICALM, PEBP1, RPL36, AP2A1, OCIAD1, PSMB5, AP1G1, USP14, ELAVL1, CLASP1, COG4, GGH, KBTBD3, UBE2M, MYH1, RPS16, EIF3C, HCLS1, FABP5, UTP11, RPGR, FAM3C, POGLUT3, NASP, CS, STT3B, NT5E, GNAS, FMNL1, AGK, BLVRA, PPP1CA, PITHD1, PRPF19, PREP, GBF1, SMS, SHC1, SCP2, SEC22B, ACSS2, COL6A2, AP3M1, NSDHL, SERPINB1, NDUFS7, H4C1, ATP6V0A1, ITPR1, GMPR2, LAMTOR3, WFS1, ARF4, XRCC5, CRYL1, GCDH, BPGM, SHMT2, KPNB1, UPF1, H1-2, SEMA7A, ATP2A1, RDX, MPST, ORM2, TMED5, ARHGEF1, ARL6IP5, RAB5C, SMC2, LSP1, CLIC1, NQO2, SNRPC, PSMB4, EPB41L2, TUBA8, EIF3F, MTDH, GCA, ACSL5, ABI1, PAFAH1B1, DEK, SEC23A, ATP5ME, KTN1, CRAT, PTPN1, MYH14, NDUFA7, SRSF10, TUBA4A, TXN, CSDE1, ANKFY1, FLII, GNL1, SUN2, ACLY, SH3BGRL3, NBEAL2, PGM1, PCBP2, RAP2B, TMED7, ANP32E, GBE1, EIF3M, TNXB, CHCHD2, VWA1, RAE1, H3C1, SLK, ITGA1, ATP5PD, COPS5, ANK1, YKT6, DPP7, LRPPRC, PSAP, PALLD, ACAT2, RPN2, NRAS, CDK5RAP3, TMSB4X, SULT1A1, CHMP6, ACOT13, SLC75A1, TTC38, RAB5B, ANP32A, ATP1A2, PSPC1, AGFG1, VARS1, STIP1, PPP3CB, DPY30, RPL35A, SYPL1, PFN2, RTN3, ANXA1, PCCB, EPHX2, RNF20, LGALS3BP, FYB1, RCN2, EIF2AK2, FXR1, CROCC, PCNP, CARS1, ALDH7A1, RPL10, RHOU, TLN2, G6PD, ACOT9, IGFBP7, CHID1, OSBP, EIF5B, ATP2B1, DNPEP, MYH11, EIF4A3, APOC2, ACP1, NAA25, CALU, UBA2, LAMP1, BDH2, GLRX, MYH10, PRPSAP1, CLTB, ACOT1, GLB1, MT2A, ZC3H6, LAMC1, DUSP3, HOOK3, SH3GL1, BCAS2, RPL31, PGAM1, KRT8, DDX46, ESD, AIFM1, SORBS2, CTSB, PRPS2, TPM1, PSMA5, SNX9, SRSF1, LRG1, UQCRH, HARS1, SHMT1, GALM, GPS1, BUB3, GOLGB1, MYL6B, COX17, SEC24C, RPL29, HNRNPH1, DFFA, REXO2, ECHDC1, LMOD1, UBE2V2, DDX55, RNPEP, LILRB3, ARPC1B, AP3D1, SNX2, HDHD2, IQGAP2, DPYD, FBP1, FERMT1, CNP, SERPINF1, EIF4E, RABL6, SRRM2, MAFF, PLEKHO2, ENO1, SERBP1, ANXA3, NIT1, RNASET2, LMNA, OPTN, HEBP2, RAB1B, UGDH, FAH, AAAS, DDX24, HPX, MAP7D1, DDX39A, NUDCD2, MAP3K5, HNRNPU, GNAQ, TUBB6, MAPK3, TBL1XR1, RPL27A, COX6C, ARPC1A, SNAP23, S100A16, SF3B4, RPL4, RPS12, MANF, AIMP2, CPVL, GSS, SNX12, NDUFS3, ZNF444, ABCE1, H2BC17, HADHB, PFDN5, GFY, SOD2, C9, GMPPB, DCTN1, IDH1, FDXR, WDR82, TIPE3, VAC14, CES1, GET3, SH3BGRL2, SVIL, ANO6, EWSR1, RNH1, CCS, RPL8, LZIC, MACROH2A2, AHCY, VCP, COL1A1, UBE4A, PDHX, CAD, NHERF1, PSMF1, NUTF2, XPNPEP1, OGDH, SWAP70, UGP2, CAVIN2, NUMA1, SART1, SSB, TMED2, CDC42EP4, TARS1, SYNE3, PPA2, BSG, FERMT2, RPS7, APMAP, CPPED1, NUP133, TPD52L2, FKBP5, DTD1, DCTN4, CKAP5, KGD4, UBA6, TPP2, TM9SF4, LIN7C, RPS15, TSPAN14, ITGB3, IDH3B, U2AF2, SCRN1, RAN, CTNND1, MYOF, SAE1, ACTR3, UQCRB, CAPZA2, UFD1, CSNK2A1, CC2D1A, HLA-A, RAC1, SNTB2, CD70, PRDX2, NDRG2, LANCL1, HNRNPH2, ANG, PSMC1, UFL1, RTCB, LONP1, ENTPD1, PTPN23, GRIPAP1, COTL1, SART3, OXSR1, ASPH, NSFL1C, CPNE3, CUL5, JUP, BASP1, PAK2, TUBA1B, CYRIB, TPM2, APOA4, TPM3, TMED10, STRAP, GFPT1, SRP68, OSBPL1A, RBM14, ACADSB, EIF3L, GON7, KPNA4, TRMT112, LPA, MRPS22, COXFA4, CKB, SEC24D, PPL, THY1, CD47, RAB11FIP1, YWHAB, SLC25A12, PAWR, HMGB1, HLA-B, RPS10, HNRNPDL, BAX, APCS, APOE, DCTN3, LMNB2, APOO, NIBAN1, ACTB, DNM1L, DPM1, HRG, IMMT, PDIA4, SET, AFG3L2, SSBP1, ITGAV, PSMA1, SRPRA, NKTR, ALDOC, C8G, ATP1A3, GNA11, C1R, POLR2B, METAP1, GSR, GMPS, HLA-DRA, SMARCC1, BLVRB, AKR1B1, LGALS1, RPL36A, NUP205, ALDH1A1, EIF3A, PSMD7, NONO, PDCD6IP, YAP1, PRDX6, NAGA, RO60, EHD4, SLC25A6, OXCT1, HCFC1, RPS14, RABGGTB, NUP155, CLTA, ARPC5L, ECI2, LMNB1, TOR1AIP1, ME1, PARVB, HPRT1, SQSTM1, CAPRIN1, PTMA, RANBP2, POR, YARS1, PSMD12, BGN, ANXA7, CTSD, ATP5MK, NOP58, NDUFS6, PRELP, OSTF1, SERPINB9, ERAP1, MAP4, NT5C2, SBDS, FLOT2, ABCC5, EIF3D, MLEC, SNRPA, NAA10, PSMC5, ALDH18A1, KDSR, TGM2, PSMB8, CKAP4, PDPR, MAVS, DOCK5, AGRN, PSMD9, GPX1, PLIN3, ATP2A3, USP9X, HEXA, ASAH1, NPM1, COL15A1, LIN54, AHNAK, PAFAH1B3, SARNP, SLC25A11, SNRPA1, TOP1, ATG3, NECAP2, EIF2S3, ALDH6A1, ERP44, AP1B1, HNRNPF, GSTK1, KCTD12, RPS28, MTX1, PPP1R12C, ABHD14B, PRG2, FBN1, PDHB, MTCH2, TSG101, ERO1A, RPS27, PGK1, NRBP1, TMEM205, SFPQ, HBA1, ENSA, OPA1, EIF1B, ATP5MG, PSMC4, ROCK2, CHD4, ATP6V1A, PCK2, APOL1, SRSF3, CMPK1, S100A10, F2, HDAC1, QNG1, PPP1R7, AP2M1, SRSF9, GART, NCK1, PSMC3, RPL28, EEA1, VDAC2, ATP5MF, AARSD1, STAM, ACTR1A, ARHGDIB, PABPC1, DECR1, PPP1CB, VAPA, CARD11, F13A1, GALT, RRAS, HSPA9, RPL37A, XPO1, CNOT12, POSTN, RPL22, ADAM10, RPL26, STK10, IFI30, CUL4A, NIT2, SAMHD1, MATR3, NUBP1, SPR, STX8, PCCA, SUGT1, F12, TXN2, POLD1, MYL6, LRRC47, APIP, TWF1, BCKDHB, TMEM109, TF, NARS1, PFDN2, PSMB7, QDPR, CISD1, HUWE1, DERA, USP7, CLIP1, RPS4X, DUT, SSR4, CSTF2, MYO1B, EPHX1, SNRPD3, PSMD6, INF2, ARL3, CALR, ACTA2, TOM1L2, SRI, ARPC4, ACTN1, PPP2R2A, RBBP7, IST1, PLEC, MAT2A, PPIF, EIF3G, GNB2, FAHD2A, FKBP1A, RPL14, TFCP2, DDX6, EIF5, NDRG3, NSF, NDUFA9, CAND1, STK24, LRP1, H2AC21, GOT1, EIF4G2, HNRNPK, ENOPH1, ESYT1, BID, BCAT2, PDIA3, RPL11, CTNNB1, DOCK1, SPARC, RPSA, APRT, PBDC1, PTPA, PLXNB2, MYLK, COPB2, CSRP1, COL6A1, GPX4, SNRPF, FBLN5, CPT1A, PPM1F, NUCB2, AFM, PARP1, EIF3K, GPX3, SF3B1, PSMD3, CTBP1, NUCB1, NDUFS4, ACAT1, TRIM28, ISYNA1, FTO, GSTM3, RTN4, KRT6A, ASPDH, GPD1L, FLOT1, CDC5L, CAPG, BTF3, C1QBP, H2AC4, DDX42, DDOST, CCT6A, ILK, ARF6, PSMD13, TRA2B, SEC63, ARPC3, WDFY1, FGG, RPL38, SGTA, RAB13, FH, CCAR2, STAT1, SF3A3, RPL24, TOP2A, RCC1, OAT, RPL12, CYC1, PGK2, AK5, HYOU1, MDH2, PDAP1, ACTR1B, NAXE, NPC2, TECR, RPL23, COPA, TIAL1, IDH2, SERPINA4, MAP2K3, EMILIN1, ALB, JCHAIN, GRHPR, SLC25A24, LGMN, NUBP2, BCKDHA, ATP6V1E1, RPS23, ATP5F1B, THBS1, GNS, CCT5, RDH13, VDAC3, NES, AAMDC, NT5C, RARS1, TIMM9, ANXA13, SPTAN1, CCDC124, UCHL5, IDE, FCGRT, PAICS, AK1, SUMF2, TPT1, SERPIND1, RPLP2, SLC25A3, PIP4K2A, MTAP, CHIC2, PSMB3, IMPA1, AIP, ABHD16A, KLKB1, H1-0, GNG2, TMEM43, CCT2, DENR, EIF2B2, SRSF7, MRPL12, BCAP31, NPEPPS, UFM1, EIF3J, PSMD1, EXOC7, PDP1, CTNNA2, FKBP15, RPA3, ATP1B3, CPNE1, KIF1C, COL1A2, SH3GLB2, IDH3G, PEPD, MGLL, DPYSL4, LSR, MGST1, SAR1A, STXBP5, FBLN1, GNPDA1, CFL2, SYNCRIP, RPL10A, RAB6A, PUDP, PRPF8, MACF1, PAFAH1B2, ARHGDIA, GSTT2B, BCL2L13, TOMM70, HSPB7, LRRFIP2, ELMO2, NID2, SEC61A1, RPS5, NDUFB6, ARPIN, COL12A1, VBP1, AKR7A2, FKBP9, AHNAK2, TPR, PLD3, SAA4, EML2, ACSL3, DNAJB1, RAB1A, PFAS, TNFSF9, DST, RPS18, PRDX5, TMPO, DYNLRB1, PSMA3, ISOC2, COL22A1, S100A9, SNTB1, MICALL2, ACSL1, FAM120A, PRPSAP2, COPE, EEF1D, PCBP1, ATP1B1, SPATA7, RPL32, ALDH9A1, TUBB4B, TMOD3, RPS9, SSRP1, PRMT5, PLEK, SERPINF2, DNMBP, SF3B2, PLP2, GPR107, NDUFA10, PRKCSH, GLIPR2, DYSF, GOT2, CPS1, TMX3, CDC42, GCLM, CORO1B, COL4A1, NNT, MMUT, HNRNPL, PPM1A, ALDH5A1, USP9Y, TFAM, VAT1, NDUFV2, SUB1, SRP14, NAMPT, F9, IGBP1, ABLIM1, CD14, CTSZ, XRCC6, SEC13, ABHD11, RAP1A, TIMM50, LAMB2, RPL35, EIF1AY, NDUFS2, MPI, IPO9, LRATD2, PBXIP1, OGN, PTK7, CACYBP, TTLL12, RPL7, CHCHD3, SPCS2, RRAGC, LZTFL1, PSMC2, PPT1, ATP5PO, DYNC1LI2, CRIP1, ACTBL2, TUFM, FAM162A, GCN1, RAB21, MCCC1, SMC3, PSME4, STAT5A, CNN3, LAMA4, RPL13, GRPEL1, TUBB8, NME3, LAMTOR2, AGO1, RTTN, TARDBP, RPS6KA3, DDX41, EDC4, BZW1, RPL19, AHSG, SRM, SMARCC2, NIPSNAP2, PTGES3, THRAP3, MYO6, AEBP1, CKM, COL18A1, NDUFS5, MTPN, GSTO1, ACAA2, LTF, A2M, PABPC4, MAOA, SNU13, ERP29, TWF2, CLIP2, SCRN2, HSP90AA1, TOM1, CISD2
